Source: Rummagene, which extracts columns of genes from supplementary tables. Genes are given as human symbols even where the study used another organism, and not in the table's order.

Genes (411): ACAN, ACKR3, ACSL6, ACTN1, ACVR2B, ADAMTS12, ADCY1, ADCY2, ADD2, ADGRE2, ADGRG1, AJAP1, ALAS2, ALDH3A2, ALDOC, AMOTL1, ANK1, ANXA1, ANXA8L1, APBA2, APOE, AQP12B, AQP9, ARHGAP20, ARHGAP28, ARHGAP32, ARHGAP44, ARHGEF11, ARHGEF4, ARHGEF5, ARID5A, ARK2C, ARRB1, ATP8A2, AZGP1, B3GALT5, B3GAT1, BATF, BCL11B, BCL2A1, BMPER, BST2, C14orf132, C1QB, C1orf116, C1orf21, C1orf226, C3, CA1, CACHD1, CACNA1E, CACNG8, CALN1, CCDC80, CCL17, CCL22, CCL3, CCR5, CCR7, CD163, CD34, CD36, CD4, CD40, CD58, CD6, CD68, CD82, CD83, CD86, CDH23, CDH6, CFAP74, CHI3L1, CILP, CLSTN2, COBL, COBLL1, COL27A1, COL6A2, COL6A3, CORO2B, CRB1, CRISPLD2, CRNN, CSF3R, CSRNP3, CTBP2, CTSB, CTSL, CX3CR1, CXCR2, CYFIP1, DDIT4, DHCR24, DHCR7, DMTN, DNAH2, DNAJA4, DOCK5, DOP1B, DPP6, DSC2, DTX4, DUOX2, DUSP2, DUSP5, DYSF, EBI3, ECHDC2, EGR1, EIF4E3, ELL2, EMILIN2, EML6, EPB41L3, F7, FAM124A, FAM135B, FAM171A1, FARP1, FAT4, FCER2, FCGR2A, FCGR3A, FCGR3B, FCN1, FCRL4, FDFT1, FGD4, FGL2, FLG, FLG2, FLRT2, FMN2, FN1, FNBP1, FOSL2, FPR1, FPR2, FRMD3, FSCN1, FYB1, GABRG3, GADD45B, GIMAP4, GIMAP5, GIMAP7, GNAO1, GNAZ, GOLGA6L1, GOLGA6L22, GOLGA7B, GPNMB, GPR132, GRIN2A, GRIN2B, GRINA, GRM4, GSTM5, GUCY1A2, H1-3, H1-4, H1-5, H2AC12, H2AC14, H2AC15, H2AC16, H2AC21, H2AC4, H2AC7, H2BC10, H2BC7, H3C1, H3C11, H3C12, H3C4, H3C7, H4C12, H4C13, H4C2, H4C4, H4C6, HBG2, HEBP2, HES1, HHIP, HLA-DQA1, HLA-DQB1, HMGA2, HRNR, HS6ST3, HSD17B2, HSPA5, HYDIN, HYOU1, ICAM1, IER5, IFI35, IFI44L, IFI6, IFIH1, IGF1R, IGSF6, IL2RG, INSIG1, IRAK3, ISG15, ITGA5, ITK, JAML, JCAD, JUNB, KALRN, KCNA1, KCNC1, KCNIP3, KCNJ15, KCNJ6, KCNT1, KCTD19, KIAA1614, KIAA1671, KIF1A, KIF6, KLF15, KLF7, KLHL29, KLRD1, KRT15, KRT6A, KSR2, LAMA1, LAMB2, LDLR, LGMN, LIPG, LMO2, LONRF2, LRP1, LRP6, LRRC15, LRTM3, LTA, LYZ, MAP2, MAPT, MCC, MGAM, MICAL2, MIMS2, MMP9, MS4A6A, MTARC1, MUC16, MUC17, MUC3A, MUC4, MUC5B, MUC6, MUCL3, MVP, MYL9, MYLK, NACC2, NAIP, NDRG1, NDRG2, NEURL1B, NFE2, NFKB2, NFKBIA, NFKBIE, NHSL2, NOX5, NPAS2, NRP1, NRXN3, NTNG2, NTRK3, NUPR1, OTOA, P2RY10, P4HB, PADI2, PARP14, PBX1, PCDH15, PCK1, PDE1C, PDLIM3, PDZD2, PHLDB1, PLEKHG3, PLEKHH1, PLXDC2, PLXNA2, PLXNA4, POTEC, POTEI, PPIAL4G, PPP1R15A, PPP2R2B, PRDM1, PRKCA, PRSS23, PTPRB, PTPRT, PXDN, PYGL, RASAL2, RCAN3, RNF130, RP1L1, RPTN, RTKN2, RUNX3, RUSC2, RYR2, S100A11, S100A6, S100A8, S100A9, SACK1F, SCD, SCN8A, SCUBE1, SCUBE2, SDC3, SELENOP, SEMA7A, SEPTIN4, SERPINA1, SEZ6L, SFRP1, SH3TC2, SHROOM3, SLA, SLAMF1, SLAMF7, SLC17A7, SLC22A8, SLC2A10, SLC2A5, SLC40A1, SLC4A1, SLC4A8, SLC7A8, SLC8A1, SLIT3, SNCA, SOX13, SOX6, SPARC, SPEG, SPTB, SQLE, SRGAP1, SRGN, ST8SIA5, STAT3, STC2, STEAP4, STYXL2, SULT1B1, SV2B, SVEP1, SYNGR2, SYT15, TACC2, TAF1L, TBC1D3L, TCHHL1, TET1, TGFBI, TIMP3, TLR4, TMEM132B, TMEM176B, TNF, TNFAIP3, TNFRSF13B, TNFRSF14, TNIP2, TNNT2, TNS1, TOGARAM2, TRAF1, TRIM29, TRIM58, TRIM72, TRPM3, TSPAN33, TTC7B, TYROBP, UNC119, USP6, VCAN, VNN1, WDFY3, WNT10A, XIRP2, ZAN, ZBTB32, ZNF268, ZNF331, ZNF423, ZNF462, ZNF518B, ZNF594, ZNF618
Column: LSA-2021-01355_TableS2.xlsx-Table_S2-Table_S2_Differentially_expressed_genes_between_the_New_patient_derived_BL_cell_lines_and_the_Patient_eBL_tumors

Genes (411): ACAN, ACKR3, ACSL6, ACTN1, ACVR2B, ADAMTS12, ADCY1, ADCY2, ADD2, ADGRE2, ADGRG1, AJAP1, ALAS2, ALDH3A2, ALDOC, AMOTL1, ANK1, ANXA1, ANXA8L1, APBA2, APOE, AQP12B, AQP9, ARHGAP20, ARHGAP28, ARHGAP32, ARHGAP44, ARHGEF11, ARHGEF4, ARHGEF5, ARID5A, ARK2C, ARRB1, ATP8A2, AZGP1, B3GALT5, B3GAT1, BATF, BCL11B, BCL2A1, BMPER, BST2, C14orf132, C1QB, C1orf116, C1orf21, C1orf226, C3, CA1, CACHD1, CACNA1E, CACNG8, CALN1, CCDC80, CCL17, CCL22, CCL3, CCR5, CCR7, CD163, CD34, CD36, CD4, CD40, CD58, CD6, CD68, CD82, CD83, CD86, CDH23, CDH6, CFAP74, CHI3L1, CILP, CLSTN2, COBL, COBLL1, COL27A1, COL6A2, COL6A3, CORO2B, CRB1, CRISPLD2, CRNN, CSF3R, CSRNP3, CTBP2, CTSB, CTSL, CX3CR1, CXCR2, CYFIP1, DDIT4, DHCR24, DHCR7, DMTN, DNAH2, DNAJA4, DOCK5, DOP1B, DPP6, DSC2, DTX4, DUOX2, DUSP2, DUSP5, DYSF, EBI3, ECHDC2, EGR1, EIF4E3, ELL2, EMILIN2, EML6, EPB41L3, F7, FAM124A, FAM135B, FAM171A1, FARP1, FAT4, FCER2, FCGR2A, FCGR3A, FCGR3B, FCN1, FCRL4, FDFT1, FGD4, FGL2, FLG, FLG2, FLRT2, FMN2, FN1, FNBP1, FOSL2, FPR1, FPR2, FRMD3, FSCN1, FYB1, GABRG3, GADD45B, GIMAP4, GIMAP5, GIMAP7, GNAO1, GNAZ, GOLGA6L1, GOLGA6L22, GOLGA7B, GPNMB, GPR132, GRIN2A, GRIN2B, GRINA, GRM4, GSTM5, GUCY1A2, H1-3, H1-4, H1-5, H2AC12, H2AC14, H2AC15, H2AC16, H2AC21, H2AC4, H2AC7, H2BC10, H2BC7, H3C1, H3C11, H3C12, H3C4, H3C7, H4C12, H4C13, H4C2, H4C4, H4C6, HBG2, HEBP2, HES1, HHIP, HLA-DQA1, HLA-DQB1, HMGA2, HRNR, HS6ST3, HSD17B2, HSPA5, HYDIN, HYOU1, ICAM1, IER5, IFI35, IFI44L, IFI6, IFIH1, IGF1R, IGSF6, IL2RG, INSIG1, IRAK3, ISG15, ITGA5, ITK, JAML, JCAD, JUNB, KALRN, KCNA1, KCNC1, KCNIP3, KCNJ15, KCNJ6, KCNT1, KCTD19, KIAA1614, KIAA1671, KIF1A, KIF6, KLF15, KLF7, KLHL29, KLRD1, KRT15, KRT6A, KSR2, LAMA1, LAMB2, LDLR, LGMN, LIPG, LMO2, LOC124900286, LONRF2, LRP1, LRP6, LRRC15, LRTM3, LTA, LYZ, MAP2, MAPT, MCC, MGAM, MICAL2, MIMS2, MMP9, MS4A6A, MTARC1, MUC16, MUC17, MUC3A, MUC4, MUC5B, MUC6, MUCL3, MVP, MYL9, MYLK, NACC2, NAIP, NDRG1, NDRG2, NEURL1B, NFE2, NFKB2, NFKBIA, NFKBIE, NHSL2, NPAS2, NRP1, NRXN3, NTNG2, NTRK3, NUPR1, OTOA, P2RY10, P4HB, PADI2, PARP14, PBX1, PCDH15, PCK1, PDE1C, PDLIM3, PDZD2, PHLDB1, PLEKHG3, PLEKHH1, PLXDC2, PLXNA2, PLXNA4, POTEC, POTEI, PPIAL4G, PPP1R15A, PPP2R2B, PRDM1, PRKCA, PRSS23, PTPRB, PTPRT, PXDN, PYGL, RASAL2, RCAN3, RNF130, RP1L1, RPTN, RTKN2, RUNX3, RUSC2, RYR2, S100A11, S100A6, S100A8, S100A9, SACK1F, SCD, SCN8A, SCUBE1, SCUBE2, SDC3, SELENOP, SEMA7A, SEPTIN4, SERPINA1, SEZ6L, SFRP1, SH3TC2, SHROOM3, SLA, SLAMF1, SLAMF7, SLC17A7, SLC22A8, SLC2A10, SLC2A5, SLC40A1, SLC4A1, SLC4A8, SLC7A8, SLC8A1, SLIT3, SNCA, SOX13, SOX6, SPARC, SPEG, SPTB, SQLE, SRGAP1, SRGN, ST8SIA5, STAT3, STC2, STEAP4, STYXL2, SULT1B1, SV2B, SVEP1, SYNGR2, SYT15, TACC2, TAF1L, TBC1D3L, TCHHL1, TET1, TGFBI, TIMP3, TLR4, TMEM132B, TMEM176B, TNF, TNFAIP3, TNFRSF13B, TNFRSF14, TNIP2, TNNT2, TNS1, TOGARAM2, TRAF1, TRIM29, TRIM58, TRIM72, TRPM3, TSPAN33, TTC7B, TYROBP, UNC119, USP6, VCAN, VNN1, WDFY3, WNT10A, XIRP2, ZAN, ZBTB32, ZNF268, ZNF331, ZNF423, ZNF462, ZNF518B, ZNF594, ZNF618
Column: LSA-2021-01355_TableS2.xlsx-Table_S2-Unnamed_1

Genes (823): AAK1, ABCA6, ABCB6, ABCD2, ABHD11, ABHD15, ABHD4, ABHD6, ABI1, ABL2, ACBD5, ACOT9, ACSM3, ACSS2, ACTR3B, ACVR1, ACY3, ADA, ADAM28, ADARB1, ADNP2, AEBP1, AFDN, AFF2, AFF3, AGAP3, AGO4, AHR, AICDA, AIG1, AK4, AKAP12, AKAP7, AKT3, ALDH3A2, ALDH5A1, ALDH7A1, ALG10B, ALOX5, ALPK2, ANKH, ANKLE1, ANKMY2, ANKRD33B, ANXA2, ANXA5, ANXA6, APBB1IP, APBB2, APLP2, APOBEC3B, APOL1, APOL6, AQP3, ARHGAP10, ARHGAP12, ARHGAP17, ARHGAP25, ARHGAP5, ARHGEF39, ARHGEF7, ARID5A, ARID5B, ARL11, ARRDC1, ASPH, ASRGL1, ATF3, ATF5, ATF6, ATG16L2, ATL3, ATP1B1, ATP2B4, ATP8B2, ATRN, AURKA, AUTS2, B4GALT1, B4GALT3, B4GALT6, BACH2, BAIAP2L1, BATF3, BCAP29, BCAR3, BCL2, BEND4, BEX3, BIN1, BIN2, BLTP1, BMP3, BMP7, BMPR2, BORCS8-MEF2B, BRD3, BSPRY, BTBD3, BTLA, C1orf198, C1orf21, C20orf96, C3orf52, CABLES1, CADM1, CAMK4, CAND2, CAPG, CAPN5, CAPRIN2, CARF, CASK, CASP1, CASP10, CBLB, CBS, CBX2, CBX6, CCDC110, CCDC112, CCDC150, CCDC152, CCDC180, CCDC71L, CCDC74A, CCDC91, CCL22, CCL4, CCL4L2, CCL5, CCND2, CCNG2, CCR4, CCT3, CD109, CD151, CD19, CD24, CD274, CD52, CD59, CD69, CD72, CD79A, CD79B, CD84, CD86, CD96, CD99, CDHR3, CDKN2C, CGAS, CHAC1, CHFR, CHPT1, CHST11, CHST14, CLEC2B, CLIP2, CLIP4, CLMB, CMPK2, CMTM3, CMTM7, CNKSR2, CNOT12, CPEB4, CPNE2, CPT1A, CPXM1, CREG1, CRELD2, CRIP1, CROT, CRYBG3, CSRP1, CTH, CTNNA1, CTNND1, CTSB, CTSH, CXCL13, CXCL9, CYBRD1, CYP2U1, CYRIA, CYTH3, DAB2IP, DCBLD1, DCC, DCTD, DCUN1D4, DDIT4L, DDN, DDR1, DDX3Y, DDX60, DDX60L, DENND1B, DENND4C, DEPP1, DEPTOR, DERL3, DGAT2, DGKE, DGKQ, DHCR24, DHTKD1, DIRAS1, DMD, DNASE2, DNMBP, DNMT3B, DNTT, DOP1B, DPY19L1, DPYD, DSE, DST, DTX1, DTX3L, DTX4, DUSP16, DZIP3, EBF1, ECI2, EEIG1, EIF1AY, ELF3, ELL3, EML6, ENO2, ENOSF1, ENPP2, EPN2, EPSTI1, ERAP2, ETS1, ETS2, ETV3L, ETV5, F11R, F5, FADS2, FADS3, FAIM, FAM174A, FAN1, FAR2, FBF1, FBXO43, FCER2, FCGR2B, FCMR, FCRL1, FDPS, FECH, FERMT2, FHIT, FITM2, FLNB, FLT1, FOXP1, FSCN1, FTH1, FURIN, FUT8, GABARAPL1, GABPB2, GAPT, GATAD1, GATM, GBP4, GBP5, GCA, GCNT1, GCSAM, GDF11, GGT1, GIMAP2, GIMAP6, GJC1, GLCCI1, GLDC, GLUL, GNA15, GNB3, GNG11, GNPDA2, GNPTAB, GOLGA6L9, GORASP1, GPD1L, GPM6A, GPR132, GPR155, GPR160, GPR18, GPR55, GRAMD1B, GRAP, GRAP2, GRK3, GSE1, H4C15, HACD4, HDAC9, HDHD3, HECW2, HEG1, HELZ2, HERC3, HERC6, HEXB, HEY1, HEY2, HHEX, HIPK2, HK1, HLA-F, HMSD, HNRNPLL, HOPX, HPS3, HRK, HSD17B11, HSPA1A, HSPA1B, HSPA4L, HSPA6, HSPB1, HSPG2, HTATIP2, HYAL4, ICAM1, ID2, IER3, IFFO2, IFI44, IFI44L, IFI6, IFIT1, IFIT3, IFIT5, IFNG, IFNGR1, IGLL1, IGLL5, IKZF2, IL10, IL10RA, IL18BP, IL23A, IL27, IL27RA, IL2RB, IL32, IL4I1, IL4R, IL5RA, IL6, IL6R, IL7R, IQGAP2, IRF7, IRF8, ISG15, ITGA6, ITGB1, ITM2A, JADE3, JAKMIP1, JAZF1, JMY, JUN, JUNB, KANK1, KANK2, KCNC4, KCNMA1, KCNN3, KDM5D, KHDC1, KIF1B, KIF21A, KIFC2, KLHL14, KLRC1, KLRC4-KLRK1, KLRK1, KRCC1, KREMEN1, KRTCAP2, KSR1, L3HYPDH, LACTB2, LAMB3, LAMC1, LAMP3, LAMP5, LAPTM4B, LDLR, LDLRAD4, LEF1, LGALS1, LGALS3, LGALS9, LGMN, LHFPL6, LHPP, LILRA4, LIMA1, LMNA, LOC102724200, LPP, LRRC32, LRRIQ3, LSR, LTA, LTAP1, LTBP1, LY86, LY9, LZTS1, MAP3K13, MAPKAPK2, MARCHF1, MASTL, MB21D2, MBOAT2, MCC, MED30, MEF2B, MEIS2, MEST, MET, MEX3A, MEX3B, MGAT3, MGAT4A, MGLL, MILR1, MINDY3, MLKL, MME, MORC4, MPEG1, MS4A6A, MSC, MT2A, MTCL2, MX1, MX2, MYBL1, MYCT1, MYDGF, MYH10, MYO1D, NAAA, NAPEPLD, NBPF11, NCALD, NCF1, NCF2, NDST1, NDUFS4, NEDD4L, NEIL1, NEXN, NFATC4, NFE2L3, NFKBIL1, NIBAN1, NIBAN3, NLRP2, NMRK1, NMU, NPIPA9, NPL, NRROS, NRSN2, NSMF, NSUN6, NT5C3B, NUDT16, NUDT6, OAS1, OGFRL1, OPTN, ORAI3, OSBPL10, OTUD1, P4HA2, PARP15, PARP9, PARVG, PASK, PATJ, PAX5, PCBD1, PCDH9, PDE3B, PDE4D, PDGFRA, PECAM1, PECR, PELI2, PER3, PERP, PHC1, PHF11, PHF14, PHGDH, PHLDA3, PIGL, PIK3AP1, PIK3R5, PILRB, PITPNM2, PLAC1, PLAC8, PLCG1, PLD3, PLD4, PLD6, PLEKHA2, PLEKHG1, PLIN2, PLOD1, PLSCR1, PLTP, PLXNA3, PMF1, POU2F3, POU3F2, PPA2, PPIP5K2, PPP1R3B, PPT2, PREX1, PRKACB, PRKCB, PRKCE, PRR5, PSAT1, PSD3, PSEN2, PTP4A3, PTPN12, PTPN6, PTPRE, PYHIN1, QDPR, QNG1, QPCT, QPRT, QSOX1, RAB13, RAB37, RAB4A, RADX, RAG1, RAG2, RAPGEF2, RAPGEF5, RASAL1, RASAL3, RASGEF1B, RASGRP2, RBFOX2, RBM47, RBMS1, RELL2, RGCC, RGL2, RGMB, RGS19, RHOBTB2, RIGI, RIMKLB, RIOX2, RIPOR1, RNF135, RNF144B, RNFT2, ROR1, RORA, RPP25, RPS4Y1, RRAGD, RTKN2, RTP4, RWDD3, RXRA, S100A10, S100A11, S100A4, S100A6, SACK1G, SAMD12, SAMD9L, SAMTOR, SATB1, SATB2, SCARB2, SCD5, SCIMP, SCML2, SCRN1, SDC4, SEPTIN11, SERINC2, SERINC5, SERPINB1, SERPINI1, SFMBT2, SGPP2, SH3TC1, SHOX2, SIDT1, SIGLEC10, SIL1, SIMC1, SKAP2, SLAMF1, SLAMF7, SLC15A2, SLC16A10, SLC25A23, SLC25A44, SLC25A53, SLC28A3, SLC2A3, SLC46A3, SLC66A3, SLC7A11, SLC7A3, SLC7A5, SLC9A7, SLFN11, SLFN13, SMAD7, SMIM14, SMPDL3B, SNN, SNX9, SOCS2, SOCS3, SORL1, SOX2, SPECC1, SPIB, SPINT2, SPN, SPOCK2, SPRING1, SPSB1, SPTBN1, SPTBN2, SRD5A3, SRGAP2C, SRXN1, SSBP2, SSBP3, SSTR2, SSTR3, ST3GAL1, ST3GAL6, STARD9, STAT3, STAT5A, STK17A, STK39, STX7, SUGCT, SULT1A1, SVIP, SYAP1, SYK, SYNJ2BP, SYPL1, SYTL3, TBC1D30, TBC1D4, TBCEL, TBXAS1, TC2N, TCEA2, TCEAL4, TCF7, TCL1A, TESPA1, TEX19, TEX9, TFDP2, TFEC, TGFB1, TGFBR2, TGFBR3, THEM4, TIAM2, TIMP1, TJP2, TLE1, TLE4, TLR10, TMEM116, TMEM131L, TMEM164, TMEM168, TMEM184B, TMEM216, TMEM243, TMEM273, TMOD1, TMSB15B, TNFAIP2, TNFRSF10D, TNFRSF13C, TNFRSF21, TNFRSF8, TNRC6C, TOP1MT, TOX, TP53I13, TP63, TRAF1, TRERF1, TRIM2, TRIM22, TRIM34, TRIM8, TRIO, TRPM2, TRPS1, TSC22D1, TSHZ1, TSPAN12, TSTD1, TTC21A, TTC39C, TTC9, TUBA1A, TUBB2B, TUBB3, TUBB6, TXNIP, UAP1L1, UBA7, UBALD2, UBASH3B, UCHL1, UNC13B, UNC13C, USP18, USP40, USP9Y, UST, UTRN, UTY, VASH2, VAV3, VIM, VIPR1, VLDLR, VNN1, VPS35L, WASF1, WASF3, WDR17, WNT10A, WWC1, WWC3, XAF1, XCR1, XK, YPEL1, ZC3H6, ZCCHC7, ZDBF2, ZDHHC14, ZEB2, ZFP30, ZFP82, ZFY, ZIK1, ZMYND11, ZNF10, ZNF117, ZNF215, ZNF257, ZNF347, ZNF354B, ZNF354C, ZNF382, ZNF385B, ZNF404, ZNF43, ZNF439, ZNF480, ZNF486, ZNF595, ZNF606, ZNF608, ZNF626, ZNF675, ZNF681, ZNF682, ZNF711, ZNF717, ZNF718, ZNF726, ZNF737, ZNF793, ZNF83, ZNF862, ZNF883, ZNF891, ZNF90, ZNF91, ZNRF1, ZSCAN18
Column: LSA-2021-01355_TableS9.xlsx-Table_S9-Table_S9_Differentially_expressed_genes_between_Rituximab_treated_BL717NSG_compared_to_Rituximab_treated_BL740NSG

Genes (819): AAK1, ABCA6, ABCB6, ABCD2, ABHD11, ABHD15, ABHD4, ABHD6, ABI1, ABL2, ACBD5, ACOT9, ACSM3, ACSS2, ACTR3B, ACVR1, ACY3, ADA, ADAM28, ADARB1, ADNP2, AEBP1, AFDN, AFF2, AFF3, AGAP3, AGO4, AHR, AICDA, AIG1, AK4, AKAP12, AKAP7, AKT3, ALDH3A2, ALDH5A1, ALDH7A1, ALG10B, ALOX5, ALPK2, ANKH, ANKLE1, ANKMY2, ANKRD33B, ANXA2, ANXA5, ANXA6, APBB1IP, APBB2, APLP2, APOBEC3B, APOL1, APOL6, AQP3, ARHGAP10, ARHGAP12, ARHGAP17, ARHGAP25, ARHGAP5, ARHGEF39, ARHGEF7, ARID5A, ARID5B, ARL11, ARRDC1, ASPH, ASRGL1, ATF3, ATF5, ATF6, ATG16L2, ATL3, ATP1B1, ATP2B4, ATP8B2, ATRN, AURKA, AUTS2, B4GALT1, B4GALT3, B4GALT6, BACH2, BAIAP2L1, BATF3, BCAP29, BCAR3, BCL2, BEND4, BEX3, BIN1, BIN2, BLTP1, BMP3, BMP7, BMPR2, BRD3, BSPRY, BTBD3, BTLA, C1orf198, C1orf21, C20orf96, C3orf52, CABLES1, CADM1, CAMK4, CAND2, CAPG, CAPN5, CAPRIN2, CARF, CASK, CASP1, CASP10, CBLB, CBS, CBX2, CBX6, CCDC110, CCDC112, CCDC150, CCDC152, CCDC180, CCDC71L, CCDC74A, CCDC91, CCL22, CCL4, CCL4L2, CCL5, CCND2, CCNG2, CCR4, CCT3, CD109, CD151, CD19, CD24, CD274, CD52, CD59, CD69, CD72, CD79A, CD79B, CD84, CD86, CD96, CD99, CDHR3, CDKN2C, CGAS, CHAC1, CHFR, CHPT1, CHST11, CHST14, CLEC2B, CLIP2, CLIP4, CLMB, CMPK2, CMTM3, CMTM7, CNKSR2, CNOT12, CPEB4, CPNE2, CPT1A, CPXM1, CREG1, CRELD2, CRIP1, CROT, CRYBG3, CSRP1, CTH, CTNNA1, CTNND1, CTSB, CTSH, CXCL13, CXCL9, CYBRD1, CYP2U1, CYRIA, CYTH3, DAB2IP, DCBLD1, DCC, DCTD, DCUN1D4, DDIT4L, DDN, DDR1, DDX3Y, DDX60, DDX60L, DENND1B, DENND4C, DEPP1, DEPTOR, DERL3, DGAT2, DGKE, DGKQ, DHCR24, DHTKD1, DIRAS1, DMD, DNASE2, DNMBP, DNMT3B, DNTT, DOP1B, DPY19L1, DPYD, DSE, DST, DTX1, DTX3L, DTX4, DUSP16, DZIP3, EBF1, ECI2, EEIG1, EIF1AY, ELF3, ELL3, EML6, ENO2, ENOSF1, ENPP2, EPN2, EPSTI1, ERAP2, ETS1, ETS2, ETV3L, ETV5, F11R, F5, FADS2, FADS3, FAIM, FAM174A, FAN1, FAR2, FBF1, FBXO43, FCER2, FCGR2B, FCMR, FCRL1, FDPS, FECH, FERMT2, FHIT, FITM2, FLNB, FLT1, FOXP1, FSCN1, FTH1, FURIN, FUT8, GABARAPL1, GABPB2, GAPT, GATAD1, GATM, GBP4, GBP5, GCA, GCNT1, GCSAM, GDF11, GGT1, GIMAP2, GIMAP6, GJC1, GLCCI1, GLDC, GLUL, GNA15, GNB3, GNG11, GNPDA2, GNPTAB, GOLGA6L9, GORASP1, GPD1L, GPM6A, GPR132, GPR155, GPR160, GPR18, GPR55, GRAMD1B, GRAP, GRAP2, GRK3, GSE1, H4C15, HACD4, HDAC9, HDHD3, HECW2, HEG1, HELZ2, HERC3, HERC6, HEXB, HEY1, HEY2, HHEX, HIPK2, HK1, HLA-F, HMSD, HNRNPLL, HOPX, HPS3, HRK, HSD17B11, HSPA1A, HSPA1B, HSPA4L, HSPA6, HSPB1, HSPG2, HTATIP2, HYAL4, ICAM1, ID2, IER3, IFFO2, IFI44, IFI44L, IFI6, IFIT1, IFIT3, IFIT5, IFNG, IFNGR1, IGLL1, IGLL5, IKZF2, IL10, IL10RA, IL18BP, IL23A, IL27, IL27RA, IL2RB, IL32, IL4I1, IL4R, IL5RA, IL6, IL6R, IL7R, IQGAP2, IRF7, IRF8, ISG15, ITGA6, ITGB1, ITM2A, JADE3, JAKMIP1, JAZF1, JMY, JUN, JUNB, KANK1, KANK2, KCNC4, KCNMA1, KCNN3, KDM5D, KHDC1, KIF1B, KIF21A, KIFC2, KLHL14, KLRC1, KLRK1, KRCC1, KREMEN1, KRTCAP2, KSR1, L3HYPDH, LACTB2, LAMB3, LAMC1, LAMP3, LAMP5, LAPTM4B, LDLR, LDLRAD4, LEF1, LGALS1, LGALS3, LGALS9, LGMN, LHFPL6, LHPP, LILRA4, LIMA1, LMNA, LOC102724200, LPP, LRRC32, LRRIQ3, LSR, LTA, LTAP1, LTBP1, LY86, LY9, LZTS1, MAP3K13, MAPKAPK2, MARCHF1, MASTL, MB21D2, MBOAT2, MCC, MED30, MEIS2, MEST, MET, MEX3A, MEX3B, MGAT3, MGAT4A, MGLL, MILR1, MINDY3, MLKL, MME, MORC4, MPEG1, MS4A6A, MSC, MT2A, MTCL2, MX1, MX2, MYBL1, MYCT1, MYDGF, MYH10, MYO1D, NAAA, NAPEPLD, NBPF11, NCALD, NCF1, NCF2, NDST1, NDUFS4, NEDD4L, NEIL1, NEXN, NFATC4, NFE2L3, NFKBIL1, NIBAN1, NIBAN3, NLRP2, NMRK1, NMU, NPIPA9, NPL, NRROS, NRSN2, NSMF, NSUN6, NT5C3B, NUDT16, NUDT6, OAS1, OGFRL1, OPTN, ORAI3, OSBPL10, OTUD1, P4HA2, PARP15, PARP9, PARVG, PASK, PATJ, PAX5, PCBD1, PCDH9, PDE3B, PDE4D, PDGFRA, PECAM1, PECR, PELI2, PER3, PERP, PHC1, PHF11, PHF14, PHGDH, PHLDA3, PIGL, PIK3AP1, PIK3R5, PILRB, PITPNM2, PLAC1, PLAC8, PLCG1, PLD3, PLD4, PLD6, PLEKHA2, PLEKHG1, PLIN2, PLOD1, PLSCR1, PLTP, PLXNA3, PMF1, POU2F3, POU3F2, PPA2, PPIP5K2, PPP1R3B, PPT2, PREX1, PRKACB, PRKCB, PRKCE, PRR5, PSAT1, PSD3, PSEN2, PTP4A3, PTPN12, PTPN6, PTPRE, PYHIN1, QDPR, QNG1, QPCT, QPRT, QSOX1, RAB13, RAB37, RAB4A, RADX, RAG1, RAG2, RAPGEF2, RAPGEF5, RASAL1, RASAL3, RASGEF1B, RASGRP2, RBFOX2, RBM47, RBMS1, RELL2, RGCC, RGL2, RGMB, RGS19, RHOBTB2, RIGI, RIMKLB, RIOX2, RIPOR1, RNF135, RNF144B, RNFT2, ROR1, RORA, RPP25, RPS4Y1, RRAGD, RTKN2, RTP4, RWDD3, RXRA, S100A10, S100A11, S100A4, S100A6, SACK1G, SAMD12, SAMD9L, SAMTOR, SATB1, SATB2, SCARB2, SCD5, SCIMP, SCML2, SCRN1, SDC4, SEPTIN11, SERINC2, SERINC5, SERPINB1, SERPINI1, SFMBT2, SGPP2, SH3TC1, SHOX2, SIDT1, SIGLEC10, SIL1, SIMC1, SKAP2, SLAMF1, SLAMF7, SLC15A2, SLC16A10, SLC25A23, SLC25A44, SLC25A53, SLC28A3, SLC2A3, SLC46A3, SLC66A3, SLC7A11, SLC7A3, SLC7A5, SLC9A7, SLFN11, SLFN13, SMAD7, SMIM14, SMPDL3B, SNN, SNX9, SOCS2, SOCS3, SORL1, SOX2, SPECC1, SPIB, SPINT2, SPN, SPOCK2, SPRING1, SPSB1, SPTBN1, SPTBN2, SRD5A3, SRGAP2C, SRXN1, SSBP2, SSBP3, SSTR2, SSTR3, ST3GAL1, ST3GAL6, STARD9, STAT3, STAT5A, STK17A, STK39, STX7, SUGCT, SULT1A1, SVIP, SYAP1, SYK, SYNJ2BP, SYPL1, SYTL3, TBC1D30, TBC1D4, TBCEL, TBXAS1, TC2N, TCEA2, TCEAL4, TCF7, TCL1A, TESPA1, TEX19, TEX9, TFDP2, TFEC, TGFB1, TGFBR2, TGFBR3, THEM4, TIAM2, TIMP1, TJP2, TLE1, TLE4, TLR10, TMEM116, TMEM131L, TMEM164, TMEM168, TMEM184B, TMEM216, TMEM243, TMEM273, TMOD1, TMSB15B, TNFAIP2, TNFRSF10D, TNFRSF13C, TNFRSF21, TNFRSF8, TNRC6C, TOP1MT, TOX, TP53I13, TP63, TRAF1, TRERF1, TRIM2, TRIM22, TRIM34, TRIM8, TRIO, TRPM2, TRPS1, TSC22D1, TSHZ1, TSPAN12, TSTD1, TTC21A, TTC39C, TTC9, TUBA1A, TUBB2B, TUBB3, TUBB6, TXNIP, UAP1L1, UBA7, UBALD2, UBASH3B, UCHL1, UNC13B, UNC13C, USP18, USP40, USP9Y, UST, UTRN, UTY, VASH2, VAV3, VIM, VIPR1, VLDLR, VNN1, VPS35L, WASF1, WASF3, WDR17, WNT10A, WWC1, WWC3, XAF1, XCR1, XK, YPEL1, ZC3H6, ZCCHC7, ZDBF2, ZDHHC14, ZEB2, ZFP30, ZFP82, ZFY, ZIK1, ZMYND11, ZNF10, ZNF215, ZNF257, ZNF347, ZNF354B, ZNF354C, ZNF382, ZNF385B, ZNF404, ZNF43, ZNF439, ZNF480, ZNF486, ZNF595, ZNF606, ZNF608, ZNF626, ZNF675, ZNF681, ZNF682, ZNF711, ZNF717, ZNF718, ZNF726, ZNF737, ZNF793, ZNF83, ZNF862, ZNF883, ZNF891, ZNF90, ZNF91, ZNRF1, ZSCAN18
Column: LSA-2021-01355_TableS9.xlsx-Table_S9-Unnamed_1

Genes (750): A4GALT, ABCA2, ABCA3, ABCB9, ABCC6, ABCD1, ABHD10, ABHD17C, ABI2, ACACB, ACCS, ACTL8, ACVR2A, ADAM15, ADAMTS13, ADGRL1, ADGRV1, ADM2, AFAP1, AFDN, AFF2, AFF3, AGGF1, AGPAT4, AGRN, AGTRAP, AIG1, AK1, AKAP9, ALDH2, ALDH3A2, ALDH4A1, ALDH7A1, ALDOC, ALKBH7, AMOTL1, ANK2, ANKRD20A1, ANKRD34A, ANKRD36, ANKRD36C, ANKS6, ANPEP, APCDD1, APOC1, APOE, APP, AQP1, ARHGAP21, ARHGAP26, ARHGAP32, ARHGAP44, ARHGAP5, ARRDC3, ASGR1, ASIC3, ASPSCR1, ASS1, ATN1, ATP5MF-PTCD1, ATP6V0A1, BACH2, BCAR3, BCAT2, BCKDHA, BCL2A1, BCO2, BEND5, BMP3, BMP8B, BRICD5, BRSK1, BTLA, C1orf198, CACHD1, CACNB3, CALCRL, CALHM5, CALHM6, CAMP, CAMSAP2, CAND2, CAPS, CASK, CASP4, CASZ1, CATSPERG, CAVIN1, CAVIN2, CBR1, CBS, CBX7, CCDC146, CCDC24, CCDC74A, CCDC74B, CCDC85C, CCDC91, CCL17, CCL22, CCL4, CCNE2, CCR6, CD151, CD163, CD1C, CD1D, CD209, CD226, CD24, CD300A, CD44, CD63, CD83, CD86, CDC14B, CDK18, CDKL5, CDON, CELSR1, CEND1, CEP126, CERCAM, CFAP251, CHFR, CHRNG, CHST12, CHST6, CIBAR2, CKB, CKMT1A, CLCN7, CLMN, CLSTN3, CLTCL1, CLYBL, CMPK2, CMTM7, COMMD3-BMI1, CORO2A, CORO2B, CPLX2, CR1, CSF1R, CSGALNACT1, CTNNA1, CTPS2, CTSB, CTSD, CUEDC1, CXCL9, CYB5A, CYB5R2, CYBB, CYSTM1, DCK, DDAH1, DDR1, DDR2, DDX60L, DERL3, DGAT2, DHRS3, DISP2, DLGAP4, DMPK, DMTN, DNAH2, DNAJC6, DNALI1, DNASE1L2, DNASE2, DOCK6, DOK4, DPH6, DST, DUOX2, EAF2, ECI2, EFCAB13, EFEMP2, EGFL8, EGR2, EGR3, EHD3, EIF5AL1, ELFN2, ELL3, EML2, EMP2, ENAM, ENGASE, ENTPD2, EPHB6, EPOP, ETHE1, ETV5, EVI2B, EXD3, EXO5, F11R, F5, FAAP20, FABP5, FAM114A1, FAM227A, FAM234B, FAM78B, FAN1, FAT4, FBXL2, FBXO32, FBXO4, FCGRT, FCN1, FCRL1, FCRL2, FCRL3, FERMT2, FGFR1, FGFR4, FGFRL1, FGL2, FHL2, FHOD3, FICD, FILIP1, FKBP14, FKBP9, FMNL2, FOXH1, FRMD4A, FRMD5, FSCN1, FSD1, FSTL1, FUBP1, FUCA2, FUT2, FUT7, FYB1, GAB1, GABBR1, GALNT12, GALNT18, GAPT, GASK1B, GATAD1, GATM, GBP1, GBP2, GBP3, GDPD3, GGT1, GIPR, GLMP, GNG11, GOLGA6L9, GPAT2, GPC2, GPR155, GPR160, GPRIN3, GREB1, GRHL2, GRIN2C, GSDMB, GSDME, GTF2B, H1-0, H1-2, H2AC15, H2AC18, H2AC21, H2AC6, H2AC7, H2AC8, H2BC10, H2BC11, H2BC12, H2BC13, H2BC14, H2BC17, H2BC3, H2BC4, H2BC5, H3C11, H3C4, H3C8, H4C12, HACL2, HAPLN3, HBG2, HDAC9, HDHD3, HEBP1, HENMT1, HERC5, HES1, HEXB, HHEX, HK1, HLA-DRB5, HNRNPF, HOOK2, HOPX, HOXB4, HSD17B1, HSF4, HSPA1A, HSPA2, HTR3A, ICOS, IFIT1, IFIT5, IFITM1, IGF1R, IGF2, IGF2BP1, IGFBP7, IGSF3, IGSF6, IL32, IMPACT, INA, INAFM1, INPP5A, IRF7, ISLR, ISYNA1, ITGB3, ITSN1, JAG2, JAM2, JAM3, JSRP1, JUP, KALRN, KANK1, KBTBD8, KCNC4, KCND1, KCNJ11, KCNJ14, KCNMA1, KCNQ1, KCNT1, KCTD15, KCTD3, KEL, KIAA0513, KIAA1217, KIF26B, KLF15, KLHL14, KMO, KREMEN2, KSR1, KYAT1, LBH, LIME1, LIMS2, LLGL2, LMCD1, LMNB1, LMO2, LMTK3, LPAR2, LRFN4, LRP11, LRP2BP, LRRC75A, LRRC8B, LRRK2, LSAMP, LSM6, LTBP4, LXN, LYSMD2, LZTS3, MAMDC4, MAP2K6, MAP3K13, MAP3K20, MAPK11, MAST1, MBOAT2, MBOAT7, MCC, MCRIP2, MCTP1, MFGE8, MGST3, MIB2, MMP1, MMP19, MMP7, MMP9, MNDA, MPIG6B, MPP1, MPST, MROH6, MS4A1, MS4A6A, MSRB2, MT-ATP8, MT-CO3, MT-ND1, MT-ND2, MT-ND3, MT-ND4, MT-ND6, MTHFR, MTUS1, MUC20, MUC5B, MVB12A, MVD, MYADM, MYH10, MYO15A, MYO6, MZF1, NAALADL2, NAPRT, NAV1, NCALD, NCOR2, NECAB3, NECTIN1, NELL2, NEO1, NFATC4, NFE2L3, NFIA, NIBAN3, NLRP11, NLRP4, NME3, NMT2, NOL3, NOL4L, NPAS1, NPDC1, NPHP3, NPIPA5, NPIPB11, NPIPB12, NRG2, NRIP2, NUCLEOLIN, NUDT14, NUDT8, NUMBL, NUTM2G, NXPH4, OAS3, OBSCN, OPRL1, OPTN, ORAI2, OSBP2, OSBPL3, OSMR, OTOA, OTUD7B, OVGP1, PACS2, PAIP2B, PARM1, PARP15, PCBP3, PCBP4, PCCA, PCED1B, PCNA, PDE1B, PDE6B, PDP2, PER1, PFKFB4, PGGHG, PGM2L1, PGPEP1, PHGDH, PHLDB3, PIEZO2, PIGW, PIK3AP1, PIK3R5, PLA2G15, PLA2G4C, PLAG1, PLAU, PLCXD1, PLD3, PLEKHF1, PLEKHG4, PLEKHH3, PLOD3, PLXNC1, PMFBP1, POFUT4, POLE2, POR, POU6F1, PPARA, PPFIA3, PPFIBP1, PPP1R13L, PRADC1, PROCA1, PRR5, PRSS16, PRX, PRXL2B, PSEN2, PSTPIP1, PTAFR, PTDSS2, PTP4A3, PYHIN1, QPCT, QPCTL, QPRT, QSOX1, RAB17, RAB4A, RAB4B, RAB8B, RAC3, RASA4, RASGEF1B, RB1CC1, RBM3, RBMS2, RCN3, RDH13, REEP2, RENBP, RETREG1, RFC3, RGPD8, RGS16, RGS9, RHBDL1, RHD, RHOBTB1, RHOV, RHPN1, RIMKLB, RIN3, RMDN2, RNF144B, RNF215, RNF24, RORA, RP2, RPL22L1, RRBP1, RTN2, RUBCNL, S100A4, S100A6, S100A9, SALL2, SAP25, SAPCD2, SARDH, SCNN1D, SCUBE3, SDC4, SELE, SELENOM, SELENON, SELP, SEMA6B, SERPINA1, SGK1, SGSH, SH2D3A, SH3BP5, SH3PXD2A, SH3RF1, SHROOM3, SIPA1L2, SIRPA, SKIL, SLBP, SLC13A4, SLC16A3, SLC16A4, SLC17A5, SLC25A23, SLC25A29, SLC25A53, SLC27A1, SLC2A13, SLC2A8, SLC35E3, SLC35E4, SLC37A2, SLC38A12, SLC3A2, SLC67A1, SLC6A9, SLC7A11, SLFN11, SMIM14, SMN2, SMPDL3B, SNX18, SNX20, SNX9, SORBS2, SPAG16, SPARCL1, SPATC1L, SPDYE2, SPDYE3, SPEG, SPINT1, SPINT2, SPIRE1, SPN, SPNS3, SPRED2, SPRED3, SPRN, SRCIN1, SRGN, ST3GAL6, STAT1, STAT5A, STEAP3, STK3, STOX2, STRC, STXBP1, SULT1A1, SULT1A3, SVIP, SYNGR3, SYNJ2BP, SYP, SYT12, TANC1, TARS3, TBC1D32, TBC1D8, TBC1D9, TBKBP1, TCAF2, TCAP, TCEA2, TCEAL8, TECPR1, TENT5C, TESC, TEX9, TGFBI, TGM2, THRA, TIMP3, TIPE1, TJP3, TLR7, TMEM123, TMEM161A, TMEM63C, TMEM91, TMOD1, TMTC1, TMTC2, TNFRSF17, TNFRSF1A, TNFSF8, TNIP3, TNNT2, TNRC6C, TNXB, TP53I11, TPRN, TRAF3IP2, TRIB3, TRIM22, TRIM34, TRIM55, TRIM56, TRPV2, TSPAN11, TSPAN15, TSPYL4, TSTD1, TTYH3, TUBB2A, UAP1L1, UBALD1, UHRF1, UNC13B, UPK3BL1, UPP1, USHBP1, USP40, VANGL1, VCAM1, VCAN, VEGFA, VGLL3, VILL, WIPI1, WNT10A, WNT5A, XK, YIPF2, YPEL1, ZBED3, ZBTB20, ZBTB8A, ZCCHC18, ZCCHC24, ZFHX2, ZFHX3, ZFP3, ZIK1, ZNF225, ZNF227, ZNF234, ZNF280D, ZNF287, ZNF292, ZNF302, ZNF331, ZNF350, ZNF354C, ZNF385B, ZNF506, ZNF528, ZNF619, ZNF628, ZNF711, ZNF717, ZNF84, ZNF841, ZNF860, ZNF880, ZNRF1, ZSCAN12, ZXDA
Column: LSA-2021-01355_TableS3.xlsx-Table_S3-Table_S3_Differentially_expressed_genes_between_the_Old_BL_cell_lines_and_New_patient_derived_BL_cell_lines

Paper: PMC9990458 (part 1 of 2)
